Paper: PMC12022142
Gene lists read by software from the paper's tables and supplementary files (Rummagene). Names were converted to human gene symbols, whatever the organism studied; row order is not kept.

Column: v1.xml-Table_2-Plasma_protein
Genes (12): CCL11, CCL20, CD244, CD274, CD5, CDCP1, GDNF, IL10, IL17A, KITLG, MMP10, TNF

Column: v1.xml-Table_3-Plasma_protein
Genes (8): CCL11, CCL20, CD274, CDCP1, GDNF, IL6, KITLG, TNF
